Source: Rummagene, which extracts columns of genes from supplementary tables. Genes are given as human symbols even where the study used another organism, and not in the table's order.

Genes (7): BDNF, CCL13, CCL17, CCL8, CXCL10, IL5, IL7
Column: jcm-11-02777.nxml--Protein_Marker
Caption: were lower in MYA, all the others were higher in MYA compared to MFP (**Table 4**)  OPLS-DA model of patients with temporomandibular disorders myalgia (MYA) and myofascial pain (MFP). Twelve proteins discriminated between groups and had a VIP-value > 1.0. Ten of the proteins showed a positive intercorrelation (p(corr)) in MYA and were upregulated compared to MFP. Two proteins (ghrelin (active) and GLP-1 (total)) were downregulated in MYA, i.e., had a negative p(corr). Protein markers are sorted according to VIP-value. The two columns to the right show the protein concentration (pg/mL)TARCMCP-4GRO-alphaBDNFIL-7GLP-1 (total)Ghrelin (active)IP-10Eotaxin-3EotaxinIL-5MCP-2

Paper: PMC9144449
